Paper: PMC3297570
Source: Rummagene, which extracts columns of genes from supplementary tables. Genes are given as human symbols even where the study used another organism, and not in the table's order.

Column: pgen.1002556.s013.xlsx-TableS8-Unnamed_2
Caption: genes passed a cutoff of 0.05 for gene-wide significance in one of the studies (**Table S8**)  A list of candidate genes with gene-wide P-value<0.05, which contributed to the enrichment of low GWAS p-values in the Lightgreen and Salmon modules.(XLSX)  Click here for additional data file
Genes (78): TSNAX, XYLB, ZMAT2, ICAM5, RASSF5, TSPAN5, PACRGL, E2F3, AK7, RSPO2, TRAIP, SNAP47, MSANTD1, GMDS, TSHZ3, IQSEC3, CFAP61, PDE2A, SLC35F2, FBXW7, TCERG1L, CDH11, FAM149A, ZNF469, NCOR2, GARIN1B, EGR3, BIRC3, SLC25A36, SEPTIN6, CAMKV, ADGRV1, VIP, PRKAR2A, ELMO1, CHRD, PCDHA11, QTMAN, RASL10B, IDS, OLFM1, BBS7, RASGRF2, RASGRF1, ABCC8, ATP2B2, SETBP1, MRTFB, POU6F2, GDI1, FBXL18, DZIP3, MAPK9, EPS8L2, LYRM9, SORCS3, ELAVL2, TRAF3, LRPAP1, CDH18, GLT8D2, MACROD2, CHODL, KLHL25, KCNS2, TM2D2, EFCAB6, PLK2, YWHAZ, HPGD, STX1B, PBX3, SOST, MTCL3, DMD, OXSR1, SPRY1, DGKH
